Source: Rummagene, which extracts columns of genes from supplementary tables. Genes are given as human symbols even where the study used another organism, and not in the table's order.

Genes (8): ANXA1, ANXA3, CCN2, CEMIP, CLU, RCAN1, SLC7A11, SMN2
Column: oncotarget-08-114210.nxml--Gene
Caption: If PhKh**1**  Transcripts upregulated in the ATO resistant cellsCTGFANXA1RCAN1ANXA3SMN2SLC7A11CEMIPCLU

Paper: PMC5768397
